Paper: PMC10667211
Gene lists read by software from the paper's tables and supplementary files (Rummagene). Names were converted to human gene symbols, whatever the organism studied; row order is not kept.

Column: 41598_2023_Article_47850.nxml--Unnamed_4
Caption: simplified scheme of the general heat pump supply chain scheme is shown in Fig. **1**  Developed scenarios for all technologies, The scenario for each technology is named with a letter and a number. 14 supply chain scenarios are expanded for all technology which means 56 scenarios are studied and compared in this researchManufacturing countryG1G2G3G4G5G6G7G8G9G10G11G12G13G14
Genes (8): BAG6 C6orf47 CLIC1 GPANK1 MSH5 PPT2 PRB3 WHR1
